Paper: PMC5778893
Source: Rummagene, which extracts columns of genes from supplementary tables. Genes are given as human symbols even where the study used another organism, and not in the table's order.

Column: ol-15-03-2756.nxml--Gene
Caption: and HOXA13. β-actin was used as an internal control. Primer sequences are shown in **Table I**  Primer sequences for reverse transcription-quantitative polymerase chain reaction analysisHOXA1HOXA2HOXA3HOXA4HOXA5HOXA6HOXA7HOXA9HOXA10HOXA11HOXA13β-actin
Genes (11): HOXA1 HOXA10 HOXA11 HOXA13 HOXA2 HOXA3 HOXA4 HOXA5 HOXA6 HOXA7 HOXA9
